Paper: PMC7774920
Source: Rummagene, which extracts columns of genes from supplementary tables. Genes are given as human symbols even where the study used another organism, and not in the table's order.

Column: pone.0244646.s001.docx-0-Runs
Caption: physical characterization tests were within the Pharmacopoeia limit. All tablets showed friability < 1% (**S1 Table**)  Physical characterization tests results of DCN-ODTs.(DOCX)  Click here for additional data file
Genes (10): F9, F2, F12, F10, F3, F11, F8, F5, F7, ATP5PF
